Paper: PMC6559347 (part 1 of 2)
Gene lists read by software from the paper's tables and supplementary files (Rummagene). Names were converted to human gene symbols, whatever the organism studied; row order is not kept.

Column: NIHMS1527182-supplement-2.xlsx-DifferentialExpress_DNP_VS_sEV-Unnamed_0
Caption: solely present in sEVs and 40 proteins were solely present in DNPs (Figure 2A; **Tables S1**)
Genes (2082): A2M, AACS, AAMP, AAR2, AARS1, ABCA1, ABCC3, ABCE1, ABCF1, ABCF2, ABHD10, ABHD14B, ABI1, ABR, ABRAXAS2, ACAA1, ACAA2, ACACA, ACADVL, ACAP2, ACAT1, ACAT2, ACBD3, ACLY, ACO1, ACO2, ACOT11, ACOT13, ACOT2, ACOT7, ACP1, ACP3, ACSL5, ACSS2, ACTB, ACTBL2, ACTC1, ACTL6A, ACTN1, ACTN4, ACTR10, ACTR1A, ACTR1B, ACTR2, ACTR3, ACY1, ADAM10, ADAM15, ADAM17, ADAM9, ADD1, ADD3, ADGRG1, ADH1C, ADH5, ADK, ADSL, ADSS2, AFDN, AGMAT, AGO1, AGO2, AGO3, AGR2, AGRN, AHCTF1, AHCY, AHCYL1, AHNAK, AHSA1, AIFM1, AIMP1, AIMP2, AIP, AK1, AKR1A1, AKR1C1, AKR1C3, AKR7A2, AKR7A3, ALAD, ALDH16A1, ALDH18A1, ALDH1A1, ALDH1B1, ALDH2, ALDH3A1, ALDH7A1, ALDH9A1, ALDOA, ALDOC, AMACR, AMPD2, ANAPC1, ANAPC4, ANAPC5, ANAPC7, ANK3, ANKFY1, ANKH, ANKRD17, ANKRD28, ANXA11, ANXA2, ANXA3, ANXA4, ANXA7, AP1B1, AP1G1, AP1G2, AP1M1, AP1M2, AP1S1, AP2A1, AP2A2, AP2B1, AP2M1, AP2S1, AP3B1, AP3D1, AP3M1, AP3S1, APAF1, APEH, APEX1, API5, APIP, APLP2, APOA4, APOE, APP, APRT, AQR, ARAP1, ARCN1, ARF1, ARF4, ARF5, ARF6, ARFGEF2, ARFIP1, ARHGAP1, ARHGAP17, ARHGDIA, ARHGEF1, ARHGEF7, ARID1A, ARIH1, ARIH2, ARL1, ARL6IP5, ARL8A, ARMC8, ARPC1A, ARPC1B, ARPC2, ARPC3, ARPC4, ARPC5, ARRB1, ARRDC1, ARSA, ASB9, ASH2L, ASL, ASNS, ASS1, ATE1, ATG5, ATG7, ATG9A, ATIC, ATL2, ATL3, ATP1A1, ATP1B1, ATP1B3, ATP2B4, ATP4A, ATP5F1A, ATP5F1B, ATP6AP1, ATP6AP2, ATP6V1A, ATP6V1B2, ATP6V1D, ATP6V1G1, ATP6V1H, ATR, ATRN, ATXN10, AVEN, B2M, B3GAT3, B3GNT3, B3GNT5, B4GALT1, B4GALT4, BABAM1, BABAM2, BAG6, BANF1, BCAM, BCAP31, BCAS2, BCCIP, BDH2, BIRC6, BLMH, BLVRA, BLVRB, BMP4, BOLA2, BRCC3, BRIX1, BROX, BSG, BUB3, BUD23, BZW1, BZW2, C1QBP, C1R, C3, C4A, CA12, CACYBP, CAD, CALM1, CALR, CAMK2D, CAMK2G, CAND1, CANT1, CAP1, CAPG, CAPN1, CAPN2, CAPN5, CAPN7, CAPNS1, CAPRIN1, CAPZA1, CAPZA2, CAPZB, CARHSP1, CARM1, CARMIL1, CARS1, CARS2, CASK, CASP6, CAT, CBR1, CBS, CBX3, CBX5, CC2D1A, CCAR1, CCAR2, CCNK, CCT2, CCT3, CCT4, CCT5, CCT6A, CCT7, CCT8, CCZ1B, CD151, CD276, CD44, CD46, CD55, CD59, CD63, CD81, CD82, CD9, CD99, CDC16, CDC27, CDC37, CDC42, CDCP1, CDH17, CDHR1, CDK1, CDK5, CDK5RAP3, CDK7, CDYL, CEACAM1, CEACAM5, CEACAM6, CEMIP, CEMIP2, CFL1, CHAF1B, CHD4, CHERP, CHKA, CHM, CHMP2A, CHMP4B, CHMP5, CIAO1, CIB1, CKAP5, CKMT1A, CLDN1, CLDN3, CLDN4, CLDN7, CLDND1, CLIC1, CLIC4, CLN3, CLNS1A, CLPP, CLRN3, CLSTN1, CLSTN2, CLSTN3, CLTA, CLTC, CLU, CMAS, CMPK1, CMTR1, CNBP, CNDP2, CNOT1, CNOT10, CNOT11, CNOT7, CNOT9, CNP, COCH, COG1, COG2, COG3, COG4, COG6, COMT, COPA, COPB1, COPB2, COPE, COPG1, COPG2, COPS2, COPS3, COPS4, COPS5, COPS6, COPS7A, COPS7B, COPS8, CORO1A, CORO1B, CORO1C, CORO7, CP, CPD, CPNE1, CPNE3, CPOX, CPPED1, CPSF1, CPSF2, CPSF3, CPSF6, CPSF7, CRYL1, CRYZ, CS, CSDE1, CSE1L, CSK, CSNK1A1, CST3, CSTB, CSTF1, CSTF3, CTBP1, CTBP2, CTH, CTNNA1, CTNNB1, CTNND1, CTPS1, CTPS2, CTSA, CTSC, CTSD, CTSF, CTSH, CTSS, CTSV, CTSZ, CUL1, CUL2, CUL3, CUL4A, CUL4B, CXADR, CYFIP1, CYP2S1, CYRIB, DAG1, DAGLB, DARS1, DAZAP1, DBNL, DCAF1, DCAF11, DCAF7, DCK, DCPS, DCTD, DCTN1, DCTN4, DCTPP1, DCXR, DDAH1, DDAH2, DDB1, DDB2, DDC, DDR1, DDX1, DDX17, DDX18, DDX19A, DDX21, DDX23, DDX27, DDX39A, DDX39B, DDX3X, DDX46, DDX5, DDX6, DEK, DENND4C, DENR, DERA, DHRS11, DHX15, DHX16, DHX29, DHX36, DHX57, DHX8, DHX9, DIAPH1, DIAPH2, DIDO1, DIP2B, DIS3, DKC1, DLD, DLG1, DLST, DMD, DNAAF10, DNAAF5, DNAJA1, DNAJA2, DNAJA4, DNAJB1, DNAJB11, DNAJC10, DNAJC13, DNAJC3, DNAJC5, DNASE1, DNASE1L1, DNM1L, DNM2, DNPEP, DNPH1, DOCK7, DOCK9, DPEP1, DPP3, DPP4, DPP7, DPP9, DPY30, DPYSL2, DRG1, DSG2, DSP, DSTN, DTD1, DTX2, DUSP23, DYNC1H1, DYNC1I2, DYNC1LI1, DYNC1LI2, DYNLL1, DYNLRB1, DYNLT1, DYNLT3, ECH1, ECHDC1, ECHS1, ECM1, ECPAS, EDC4, EEA1, EEF1A1, EEF1B2, EEF1D, EEF1E1, EEF1G, EEF2, EEFSEC, EEIG1, EFNB1, EFNB2, EFTUD2, EGFR, EHD1, EHD4, EIF1AX, EIF2A, EIF2B1, EIF2B2, EIF2B3, EIF2B4, EIF2B5, EIF2S1, EIF2S2, EIF2S3, EIF3A, EIF3B, EIF3C, EIF3D, EIF3E, EIF3F, EIF3H, EIF3I, EIF3K, EIF3L, EIF3M, EIF4A1, EIF4A2, EIF4A3, EIF4E, EIF4E2, EIF4G1, EIF4G2, EIF5, EIF5A, EIF5B, EIF6, EIPR1, ELAC2, ELAVL1, ELOB, ELOC, ELP1, ELP2, ELP3, ELP4, ELP6, EMG1, EML3, EML4, ENGASE, ENO1, ENOSF1, ENTPD5, EPB41L1, EPB41L2, EPCAM, EPHA2, EPHB1, EPHB2, EPHB3, EPHB4, EPHX2, EPM2AIP1, EPPK1, EPRS1, EPS8L2, EPS8L3, ERH, ERO1A, ERP44, ESD, ESRP1, ESYT1, ETF1, ETFA, ETFB, ETHE1, EXOC2, EXOC4, EXOC5, EXOC7, EXOSC2, EXOSC3, EXOSC4, EXOSC5, EXOSC6, EXOSC7, EXOSC8, EXOSC9, EXT1, EXT2, EZR, F11R, F2, F3, F5, F8A1, FABP1, FAHD1, FAM120A, FAM234A, FAM3C, FAM91A1, FANCI, FARP1, FARP2, FARSA, FARSB, FASN, FAT1, FBL, FBN2, FBP1, FBXL18, FBXL8, FBXO21, FBXO4, FBXO7, FCGBP, FCGRT, FCSK, FDPS, FEN1, FERMT1, FGFBP1, FGL2, FH, FKBP4, FLAD1, FLII, FLNA, FLNB, FLOT1, FN1, FN3K, FNTA, FOCAD, FRAS1, FRYL, FSIP2, FTH1, FTL, FTO, FUBP1, FUCA1, FUCA2, G3BP1, G3BP2, G6PD, GAA, GAK, GALC, GALE, GALK1, GALK2, GALM, GALNS, GALNT2, GALNT4, GALNT6, GALNT7, GANAB, GAPDH, GAPVD1, GART, GAS6, GATD3, GBA1, GC, GCLC, GCLM, GCN1, GCNT3, GDA, GDF15, GDI2, GEMIN5, GET4, GFM1, GFPT1, GFUS, GGH, GIPC1, GIT1, GK, GLA, GLB1, GLCE, GLG1, GLO1, GLT8D1, GLUD1, GLUL, GLYR1, GMDS, GMFB, GMPPA, GMPPB, GMPR2, GMPS, GNA11, GNA13, GNAI2, GNAI3, GNAS, GNB1, GNB1L, GNB2, GNE, GNG12, GNL1, GNPDA1, GNPNAT1, GNPTG, GOLIM4, GOLPH3, GORASP2, GOT1, GOT2, GPA33, GPHN, GPI, GPS1, GPX1, GPX2, GPX4, GRB2, GRHPR, GRK2, GRN, GRWD1, GSK3A, GSK3B, GSN, GSPT1, GSPT2, GSR, GSS, GSTP1, GTF3C4, GTF3C5, GUSB, GYS1, H1-2, H1-5, H2AC18, H2AC6, H2AX, H2AZ2, H2BC14, H2BC17, H3C15, H4C1, HADH, HARS1, HAT1, HBA1, HBG1, HCFC1, HDAC1, HDAC2, HDAC3, HDGF, HDLBP, HEATR1, HEATR5A, HEATR5B, HEBP1, HELZ2, HEPH, HEXA, HEXB, HIBADH, HIBCH, HINT1, HIP1R, HK1, HK2, HLA-A, HMGA1, HMGB1, HMGCL, HMGCS1, HMGCS2, HNRNPA1, HNRNPA3, HNRNPAB, HNRNPC, HNRNPD, HNRNPDL, HNRNPF, HNRNPH1, HNRNPK, HNRNPL, HNRNPM, HNRNPR, HNRNPU, HNRNPUL1, HNRNPUL2, HOOK3, HPDL, HPR, HPRT1, HS3ST1, HS6ST2, HSD17B10, HSD17B4, HSD17B8, HSP90AA1, HSP90AB1, HSP90B1, HSPA13, HSPA14, HSPA1A, HSPA1L, HSPA2, HSPA4, HSPA5, HSPA8, HSPA9, HSPBP1, HSPD1, HSPE1, HSPG2, HSPH1, HTATIP2, HTRA1, HTT, HUWE1, HYOU1, IAH1, IARS1, IARS2, IDE, IDH1, IDH2, IDI1, IFI30, IGFBP3, IGFBP4, IGSF8, IHH, ILF2, ILF3, ILKAP, IMPA2, IMPDH1, IMPDH2, INF2, INPP1, INPP4B, INPP5D, INTS14, INTS2, INTS3, INTS5, IPO11, IPO4, IPO5, IPO7, IPO9, IQGAP1, IQGAP3, IRF3, IRGQ, ISOC2, IST1, ITCH, ITGA2, ITGA3, ITGA6, ITGAV, ITGB1, ITGB4, ITGB5, ITGB6, ITM2B, ITPA, JAG1, JUP, KARS1, KBTBD4, KCNAB2, KDM1A, KHDRBS1, KHK, KHSRP, KIF11, KIF23, KIF3A, KIF5B, KIFC1, KIRREL1, KL, KLC1, KLC4, KLK10, KNTC1, KPNA1, KPNA2, KPNA3, KPNA4, KPNA6, KPNB1, KRT1, KRT10, KRT14, KRT16, KRT18, KRT19, KRT2, KRT5, KRT8, KRT9, KRTCAP3, KTN1, LAMA2, LAMA3, LAMA5, LAMB1, LAMB3, LAMC1, LAMC2, LAMP1, LAMTOR3, LANCL1, LANCL2, LAP3, LARS1, LCP1, LDHA, LDHB, LDLR, LENG8, LFNG, LGALS3, LGALS3BP, LGALS4, LGMN, LGR5, LIG1, LIN7C, LIPA, LIPG, LLGL2, LMNA, LNPEP, LONP1, LPP, LRBA, LRCH1, LRP1, LRP5, LRP6, LRPPRC, LRRC1, LRRC47, LSR, LSS, LTA4H, LTBP1, LTBP4, LTF, LUC7L2, LY75, LYN, LYPLA1, LYPLA2, M6PR, MACC1, MACF1, MACROH2A1, MAGOH, MAN1B1, MAN2B1, MAN2C1, MANBA, MAP1S, MAP2K1, MAP2K3, MAP4K3, MAPK1, MAPK13, MAPK3, MARS2, MARVELD3, MAT2A, MAT2B, MATR3, MAVS, MBTPS1, MCAT, MCM2, MCM3, MCM4, MCM5, MCM6, MCM7, MCMBP, MCTS1, MDH1, MDH2, MDK, ME1, ME2, MEAK7, MED14, MED23, MED24, MELTF, MEMO1, MEP1A, MET, METAP2, METTL1, MFAP2, MFGE8, MGAT5, MID1, MIF, MINK1, MIOS, MITD1, MLEC, MLKL, MME, MMP11, MMP15, MMS19, MMUT, MOB1A, MOB4, MOGS, MON1B, MOV10, MPI, MPST, MPZL1, MRE11, MRI1, MROH1, MRTO4, MSH2, MSH6, MST1R, MTA1, MTA2, MTAP, MTHFD1, MTHFR, MTMR12, MTOR, MTREX, MTX2, MUC13, MVB12A, MVB12B, MVD, MVP, MYBBP1A, MYH11, MYH14, MYH9, MYL12B, MYL6, MYO18A, MYO1B, MYO1C, MYO1D, MYO1E, MYO5B, MYO6, MYOF, NAA10, NAA15, NAA16, NAA25, NAA35, NAA50, NACA, NADSYN1, NAE1, NAGK, NAGLU, NAMPT, NANS, NAP1L1, NAP1L4, NAPA, NAPRT, NARS1, NAT10, NAXD, NAXE, NBEAL1, NBEAL2, NCBP1, NCKAP1, NCOA5, NCSTN, NDRG1, NDUFV1, NECTIN2, NECTIN3, NEDD4L, NEK9, NELFB, NELFCD, NEU1, NFKB1, NHEJ1, NHLRC2, NHLRC3, NHP2, NIBAN2, NIF3L1, NIP7, NIPSNAP3A, NIT1, NIT2, NME1, NME2, NMT1, NOL11, NOL6, NONO, NOP2, NOP56, NOP58, NOTCH1, NPEPL1, NPEPPS, NPLOC4, NPM1, NPM3, NPNT, NPTN, NQO1, NRAS, NRBP1, NRDC, NRP2, NSF, NSFL1C, NSUN2, NSUN5, NT5C, NT5C2, NT5E, NUCLEOLIN, NUDCD1, NUDT16L1, NUDT21, NUDT4, NUDT5, NUMA1, NUP107, NUP133, NUP155, NUP160, NUP188, NUP205, NUP214, NUP37, NUP43, NUP54, NUP85, NUP88, NUP93, NUP98, NVL, NXF1, OAS3, OCLN, ODR4, OGA, OGT, OLA1, OLFM4, OPA1, OPLAH, OSBP, OSGEP, OTUB1, OXSM, OXSR1, P4HB, PA2G4, PAAF1, PABPC1, PABPC4, PAFAH1B1, PAFAH1B2, PAFAH1B3, PAICS, PAIP1, PAK1, PAK1IP1, PALD1, PAPOLA, PAPSS1, PAPSS2, PARK7, PARP1, PARP4, PAXX, PBDC1, PBLD, PCBD1, PCBP1, PCBP2, PCCA, PCCB, PCDH1, PCID2, PCK2, PCMT1, PCNA, PCSK5, PCSK6, PCSK9, PCYOX1, PCYT2, PDCD4, PDCD6, PDCD6IP, PDE12, PDIA3, PDIA4, PDIA6, PDLIM1, PDS5A, PDS5B, PDXK, PEBP1, PELP1, PEPD, PFAS, PFDN2, PFDN4, PFDN5, PFKL, PFKM, PFKP, PFN1, PGAM1, PGD, PGK1, PGLS, PGM2, PGM2L1, PGM3, PGM5, PGP, PGPEP1, PHGDH, PHKA1, PHKB, PIK3R1, PIK3R4, PIR, PITHD1, PKM, PKP2, PKP3, PLAA, PLAUR, PLBD1, PLCB3, PLCD1, PLCD3, PLCG1, PLEC, PLK4, PLOD1, PLOD3, PLP2, PLPP2, PLS1, PLSCR1, PLSCR3, PLTP, PLXNA2, PLXNB1, PLXNB2, PM20D2, PML, PMM2, PMPCA, PNKP, PNP, POLA1, POLA2, POLB, POLD1, POLD2, POLR1A, POLR1B, POLR1C, POLR2A, POLR2B, POLR2C, POLR2E, POLR2G, POLR2H, POLR3A, POLR3B, POLR3C, POP1, POR, POTEE, POTEJ, PPA1, PPA2, PPAT, PPIA, PPIB, PPIH, PPM1B, PPM1F, PPM1G, PPME1, PPP1CA, PPP1CB, PPP1R12A, PPP1R21, PPP1R7, PPP2CA, PPP2R1A, PPP2R2A, PPP2R5A, PPP2R5D, PPP3CA, PPP4C, PPP4R3A, PPP5C, PPP6C, PPP6R1, PPP6R3, PPT1, PRDX1, PRDX2, PRDX4, PRDX5, PRDX6, PREP, PRKAA1, PRKAG1, PRKAR2A, PRKCSH, PRKDC, PRMT1, PRMT3, PRMT5, PROM1, PRP4K, PRPF19, PRPF4, PRPF40A, PRPF6, PRPF8, PRPS1, PRPS2, PRPSAP1, PRPSAP2, PRSS22, PRSS23, PRSS8, PSAP, PSAT1, PSEN1, PSMA1, PSMA2, PSMA3, PSMA4, PSMA5, PSMA6, PSMA7, PSMB1, PSMB10, PSMB2, PSMB3, PSMB4, PSMB5, PSMB6, PSMB7, PSMB8, PSMB9, PSMC1, PSMC2, PSMC3, PSMC4, PSMC5, PSMC6, PSMD1, PSMD11, PSMD12, PSMD13, PSMD14, PSMD2, PSMD3, PSMD4, PSMD5, PSMD6, PSMD7, PSMD8, PSMD9, PSME1, PSME2, PSME3, PSME4, PSMG2, PSMG3, PSPC1, PTBP1, PTER, PTGES3, PTGFRN, PTK7, PTPA, PTPN1, PTPN11, PTPN12, PTPN23, PTPN6, PTPRA, PTPRF, PTPRK, PUM2, PUM3, PURA, PURB, PUS1, PUS7, PVR, PYCR1, PYCR3, PYGB, PYGL, PYGM, QDPR, QNG1, QPCT, QPRT, QSOX1, QSOX2, QTRT1, QTRT2, RAB10, RAB11B, RAB14, RAB1A, RAB1B, RAB21, RAB25, RAB2A, RAB35, RAB3GAP1, RAB4A, RAB5A, RAB5B, RAB5C, RAB6A, RAB7A, RAB8A, RABGAP1, RABGGTA, RAC1, RACK1, RAD21, RAD50, RAD9A, RAE1, RALA, RALB, RALGAPB, RALY, RAN, RANBP1, RANBP10, RANBP2, RANBP6, RANBP9, RANGAP1, RAP1A, RAP1B, RAP1GDS1, RAP2B, RAP2C, RARS1, RASA1, RB1, RBBP4, RBBP5, RBBP7, RBM25, RBM39, RCC1, RCC2, RCOR1, RECQL, RELA, REPIN1, RFC3, RFC4, RFK, RFLNA, RHBDF1, RHEB, RHOA, RHOB, RHOG, RIOX2, RNASE1, RNASEH2C, RNF13, RNF213, RNH1, RNMT, RNPEP, RO60, RPA1, RPA2, RPA3, RPIA, RPL10, RPL10A, RPL11, RPL12, RPL13, RPL13A, RPL14, RPL15, RPL17, RPL18, RPL18A, RPL19, RPL21, RPL22, RPL23, RPL26, RPL27, RPL27A, RPL28, RPL3, RPL30, RPL31, RPL34, RPL35A, RPL37A, RPL38, RPL4, RPL5, RPL6, RPL7, RPL7A, RPL8, RPL9, RPLP0, RPLP1, RPLP2, RPP14, RPP30, RPP40, RPRD1B, RPS10, RPS11, RPS12, RPS13, RPS14, RPS15, RPS15A, RPS16, RPS17, RPS18, RPS19, RPS2, RPS20, RPS23, RPS24, RPS25, RPS26, RPS27, RPS27A, RPS3, RPS3A, RPS4X, RPS5, RPS6, RPS6KA1, RPS6KA3, RPS7, RPS8, RPS9, RPSA, RRAGC, RRAS, RRBP1, RRM1, RRM2, RRP9, RTCA, RTCB, RTKN, RTN3, RTN4, RTRAF, RUVBL1, RUVBL2, S100A10, S100A11, S100A4, S100A6, SAE1, SAFB, SAR1A, SAR1B, SART3, SATB1, SBDS, SBNO1, SCAMP1, SCAMP2, SCAMP3, SCAMP4, SCARB1, SCARB2, SCFD1, SCLY, SCRIB, SCYL1, SCYL2, SDC1, SDC4, SDCBP, SDCBP2, SDF2, SDF4, SDHA, SEC13, SEC16A, SEC23A, SEC23B, SEC23IP, SEC24A, SEC24B, SEC24C, SEC24D, SEC31A, SEH1L, SELENBP1, SEMA3A, SEMA4D, SEMA5A, SEPHS1, SERINC1, SERINC3, SERINC5, SERPINB1, SERPINB5, SERPINB6, SERPINE2, SERPINH1, SERPINI1, SET, SETD3, SF3A1, SF3A2, SF3A3, SF3B1, SF3B2, SF3B3, SF3B4, SF3B5, SF3B6, SFN, SFPQ, SGSH, SGTA, SH3GL1, SHC1, SHMT1, SHMT2, SHOC2, SKIC2, SKIC3, SKIC8, SKP1, SLC12A2, SLC12A7, SLC16A1, SLC19A1, SLC1A4, SLC1A5, SLC25A6, SLC26A6, SLC29A1, SLC29A2, SLC2A1, SLC31A1, SLC35B2, SLC38A1, SLC38A2, SLC38A5, SLC39A10, SLC39A14, SLC3A2, SLC44A1, SLC44A2, SLC5A6, SLC6A6, SLC7A1, SLC7A5, SMARCA2, SMARCA5, SMARCB1, SMARCC1, SMARCC2, SMARCD2, SMARCE1, SMC1A, SMC2, SMC3, SMC4, SMC5, SMC6, SMCHD1, SMG1, SMOC1, SMPD1, SMPDL3B, SMS, SMU1, SMYD5, SND1, SNRNP200, SNRNP40, SNRNP70, SNRPA1, SNRPD1, SNRPD2, SNRPD3, SNRPE, SNRPN, SNTB1, SNU13, SNX27, SNX33, SNX6, SNX8, SNX9, SORD, SORT1, SPATS2L, SPINT1, SPINT2, SPR, SPTAN1, SPTBN1, SPTBN2, SRC, SRI, SRM, SRP14, SRP54, SRP68, SRP72, SRP9, SRPK1, SRPX2, SRRT, SRSF1, SRSF3, SRSF7, SSB, SSBP1, SSRP1, ST13, ST14, ST3GAL4, ST6GAL1, STAG1, STAG2, STAMBP, STAP2, STARD10, STAT1, STAT3, STC2, STIP1, STK24, STRAP, STRBP, STRN, STRN3, STXBP2, STXBP3, SUB1, SUCLG1, SUCLG2, SUGT1, SULT2B1, SUPT16H, SUPT5H, SUPT6H, SWAP70, SYK, SYMPK, SYNCRIP, SYNE2, SYNGR2, SYPL1, TAGLN2, TALDO1, TARS1, TBC1D10B, TBC1D24, TBC1D4, TBCB, TBCD, TBL1XR1, TCP1, TEP1, TES, TFRC, TGFB1, TGFBI, THAP12, THBS1, THOC1, THOC2, THOC3, THOC5, THOC6, THOP1, THRAP3, THUMPD1, THYN1, TIA1, TIAL1, TIMM50, TINAGL1, TIPRL, TJP2, TK1, TKFC, TKT, TLN1, TLN2, TM9SF1, TM9SF2, TM9SF3, TM9SF4, TMBIM1, TMC6, TMED10, TMED2, TMED4, TMEM165, TMEM176B, TMEM63A, TMEM87A, TMPRSS4, TNPO1, TNPO2, TNPO3, TOMM70, TOP1, TOP2A, TOP2B, TOR1B, TOR2A, TP53RK, TPI1, TPM3, TPM4, TPMT, TPP1, TPP2, TPR, TPRKB, TPT1, TRA2B, TRABD2A, TRAP1, TRAPPC11, TRIM2, TRIM21, TRIM25, TRIM28, TRIP13, TRMT1, TRMT6, TRMT61A, TRNT1, TRRAP, TSG101, TSKU, TSLIG3A, TSLIG3B, TSN, TSNAX, TSPAN14, TSPAN15, TSPAN5, TSPAN6, TSPAN8, TST, TTC38, TTLL12, TTN, TTYH3, TUBA1B, TUBA1C, TUBA4A, TUBB, TUBB2B, TUBB3, TUBB4A, TUBB4B, TUBB6, TUBG1, TUBGCP2, TUFM, TWF2, TXN, TXNDC16, TXNDC17, TXNDC5, TXNIP, TXNL1, TXNRD1, TYMP, U2AF2, U2SURP, UAP1, UAP1L1, UBA1, UBA2, UBA3, UBA5, UBA6, UBE2D3, UBE2I, UBE2L3, UBE2M, UBE2N, UBE2O, UBE2Z, UBE3A, UBE4A, UBE4B, UBR1, UBR4, UBXN1, UCHL3, UCHL5, UFL1, UFSP2, UGDH, UGGT1, UGP2, UMPS, UNC45A, UNCX, UPF1, UROD, USH1C, USO1, USP10, USP14, USP19, USP24, USP39, USP5, USP7, USP9X, UTP15, UTP4, UXS1, UXT, VAC14, VAMP3, VAPA, VARS1, VASP, VAT1, VAV3, VBP1, VCL, VCP, VIL1, VIPAS39, VIRMA, VPS13C, VPS25, VPS26A, VPS28, VPS29, VPS33A, VPS33B, VPS35, VPS36, VPS37B, VPS45, VPS4B, VPS50, VPS51, VPS52, VPS53, VTA1, VWA2, WARS1, WASF2, WASHC4, WASHC5, WDFY1, WDR1, WDR11, WDR12, WDR26, WDR33, WDR43, WDR5, WDR6, WDR75, WDR77, WDR82, XAB2, XPNPEP1, XPO1, XPO4, XPO5, XPO6, XPO7, XPOT, XRCC1, XRCC5, XRCC6, XRN2, XYLB, YARS1, YBX1, YES1, YIPF6, YWHAB, YWHAE, YWHAG, YWHAH, YWHAQ, YWHAZ, ZC3H15, ZDHHC20, ZDHHC5, ZFR, ZW10, ZYG11B, ZZEF1

Column: NIHMS1527182-supplement-3.xlsx-DNP_Unique-Symbol
Caption: sEVs and 40 proteins were solely present in DNPs (Figure 2A; Tables S1 and **S2**)
Genes (40): APLP2, APOA4, ARHGEF7, ARSA, ATP6V1D, ATRN, C1QBP, CAT, DCAF1, DCAF11, FBN2, FSIP2, FUCA1, GALNS, GOT1, HDGF, HPR, HSPA13, IRGQ, MAN2B1, MMUT, NIPSNAP3A, PLK4, PML, PPP1R21, QPRT, RNASE1, SBNO1, SEMA4D, SEMA5A, SERPINI1, SGSH, SMARCA2, SMPD1, SORT1, SRP9, SSBP1, TTN, UROD, VPS33A
